Paper: PMC5534126
Source: Rummagene, which extracts columns of genes from supplementary tables. Genes are given as human symbols even where the study used another organism, and not in the table's order.

Column: 13104_2017_2664_MOESM1_ESM.docx-2-Gene_Symbol
Genes (7): VDR, GC, CYP2R1, CYP24A1, CUBN, CYP27B1, NADSYN1
